Paper: PMC9437849
Source: Rummagene, which extracts columns of genes from supplementary tables. Genes are given as human symbols even where the study used another organism, and not in the table's order.

Column: mmc2.xlsx-Fig_1D_704-Gene
Caption: maximum intensities (blue-yellow scale) and annotated by log2 fold of change (rainbow scale, see **Table S1**)  Table S1. Proteome Datasets for LUHMEs Cells, related to Fig. 1
Genes (662): EFNA1 SLC39A10 PFKL NEGR1 ESYT1 MCCC2 PACSIN2 AFF1 ANGPTL2 TMOD3 HNRNPLL SRP72 UBA3 DERA NUDT16 FXR1 ADPRS DNAJC11 COPB2 PLS1 GNL3 TLN1 NAGLU DHFR XTBD1 PRDX4 C1RL PSPC1 HINT2 TRIM72 GLYR1 WASF2 ATP2A3 BDH1 MEGF8 CBS PAF1 TMED4 CADM4 ANXA7 RPL18A CALML5 MAN2A1 HBA1 DNM2 CUL5 GM2A CSTB DCD PCDHGC3 PLRG1 DDX42 CTR9 SRRM1 NFASC HSPG2 SURF4 PSMD14 RABEP1 EIF3B RAD23A GLG1 HOMER1 SETD1B ENPP2 AHSA1 SPAG9 FNBP1L CUTC PDE6D PRRC2C LUC7L3 HK2 CASP14 CTNNA1 NCKAP1 ARHGAP35 MEX3A APOA2 GOLGA3 BRK1 FGFR1 PRRC1 IRAG2 GNB2 GNAS PPP4C LONP1 TNPO3 LRRFIP1 MINPP1 ZC3H13 DLST EIF4EBP2 ITSN1 NAA25 FLNC RAB25 SP7 NCBP1 GBE1 NMT1 SERPINE2 PHGDH SYNJ2BP LUM MTHFD1 DDX23 KANK1 EIF3L PPP3CB LAMTOR2 PTPRK TTLL12 NOP56 PCSK5 ECI1 SLC25A10 AGRN SMR3B NOTCH1 ARMH3 GRPEL1 PGP GMPR2 CD4 EFTUD2 ABCE1 FZD8 SMU1 PSMD9 ATP5F1B NCAPG CPXM1 POF1B PHB1 TATDN1 TACC2 DDX39A DIAPH1 HYPK PRMT5 DIS3 SEZ6L2 GSPT1 IGFBP3 VWCE NENF PPIH FERMT2 SMARCC1 TF CDSN TPP1 RNF20 CXCL12 DPF2 S100A16 ARVCF CELSR2 MPHOSPH9 SDR9C7 GCSH GDNF NIPSNAP3A ATP1B1 EIF1B GCLC TSG101 DSC3 DNAJB9 PBDC1 SEC31A KDM3B ICAM5 EFNB3 GATM PFDN1 HUWE1 NIBAN2 STX12 PPA1 SRSF2 SDF2L1 LAMP1 ITM2B RAP1GDS1 WDR12 GLA IGF2R BCAT1 SLITRK5 VTA1 MAN1B1 PCSK9 PSMC2 AP2A2 FARSB ACOT7 KRT78 SLC38A10 SERPINB5 PPAT FETUB EIF3H NAGK DCTN4 HMGCS1 ACO1 ZFR POLR3C LAMA5 MAPK8IP3 WDR33 PLCG1 MRPS27 GPS1 GGACT DHPS RBM39 STAM2 OSBP F5 SAA4 NRXN1 RAB5C CCDC25 LRRC59 CNGB3 PODXL2 RELCH IGF2BP1 AASS TLN2 CCAR1 SUPT6H DRG1 ALDH7A1 NAMPT SART1 EDC4 TFRC CFI SBSN ARSA DCPS PDXK RPL22L1 CWF19L1 NUP93 SF3B5 FKBP9 CA8 SH3PXD2B GSR RAB10 CAD HEXA ASNS UTP14A SLC7A5 MEA1 CAT SEMA3F TIMP1 DNM1 IPO9 RPL22 AP2B1 SUDS3 KLKB1 WTAP PGM5 ADNP PRPF38B RELT DCHS1 PREP PLEC KLC1 PTGR1 COMMD8 GOLGB1 DBI CENPF LRFN1 NID1 EIF3K NCOR1 ATP2A2 MBD3 TDP1 ACTR1A HSPH1 YBX1 NPTX2 RIC8A PAXX UXT CRYZ EHD1 SMC2 NCCRP1 TXNDC5 GNAI3 DOCK6 KIN PROS1 HIP1 KRT1 NANS LYZ RAB21 CAND1 CLINT1 ARG1 RTN4RL1 SKIC8 SPTBN2 LAMB2 SERPINA5 PREPL GON7 SH3BP1 IQGAP1 ALDH9A1 RB1 DNAJB11 THOC5 NDUFA9 BAG5 NETO2 ANP32B UBE2G1 PDCL3 PRPF31 REPS1 SARS2 ALX4 PPP2R5D CAPN1 GLCE JUP WIZ PURA NDUFAF2 ATOX1 UBE2L6 CPM ANAPC4 DPP9 NARS1 SEMA3B GOLIM4 FAT4 SELENBP1 MBTPS1 NUDT1 SERPINB3 CILP2 CFB CNTN2 SPRYD7 RO60 GTF3C2 DYNLL1 HEATR3 MCM5 RPP14 RPL10 EIF2B4 QDPR LIN7A RPRD1A SPTBN5 AARS1 THUMPD1 HPX ADGRL2 KRT2 QSOX1 TRA2B SMARCB1 DCUN1D1 PAM16 APOA1 PLA2G3 GDF11 ZNF428 DPCD PLAA EIF2B3 METTL3 IK PIP KPRP THOP1 YARS1 ECHDC1 XRN1 ALB PDE12 FAM3C PITPNB PRCP HNRNPF NR2C2AP C2 IRGQ RBKS MSI1 PKP1 GAA PDLIM3 VAPB LIPA LARS1 SAAL1 AZGP1 GOSR2 PPM1A TSPAN6 MFNG EXOSC6 CELSR3 CSTA BPHL NLRP2 DSC1 MORC2 RPS9 NFU1 RAVER1 HTRA2 FRAS1 MAN1A1 ATP6V1C1 PGM2 IGF1 C12orf57 IGDCC4 AP1G1 EIF3M ITIH4 KRT9 CPA4 LUC7L2 SLC16A1 RRM2 GIGYF2 HSPA4L CHD4 DYNC1H1 GATD3 CCDC126 SERPINB12 MFGE8 LSM4 FBL LSM8 DLG1 SERPINH1 STK39 PPT1 WDR37 TRMT112 APOH EBNA1BP2 CHLSN DSP MED4 NCAM1 LAMA4 TIAL1 ACOT13 ANTXR1 BST1 COPS8 TBCD GRN ANP32E TGM3 DLG4 SCRIB IGF2BP2 RANBP2 SERPINB1 STX7 HSD17B11 ADSS2 XPOT NUP205 DDX6 IFT25 PGRMC2 IGSF3 IPO7 ABCF2 CARS1 CDH15 CNOT1 MRE11 PMPCB BAG6 TPX2 OGA RPL18 PTBP2 IL1RAP STAMBP ME2 RPIA TUBA1C ANAPC13 ASPRV1 EIF2S1 GPRIN3 ITM2C ACAT1 LCP1 KPNA4 VPS4B ISOC1 SUSD2 HNRNPUL1 PDCD4 USP10 APOD MTHFD2 MACF1 SAFB2 USP5 SERPINB6 CD276 CDC42 GALNT7 TPM2 PLIN3 TUFM ADGRL1 B3GALT6 ACTN3 PLG GAS1 LDLR COL18A1 UBA6 ELAC2 USP7 MRI1 SF3B3 SEMA6B APOC2 PFDN6 UBTD2 LTBP3 SDF4 NDUFV2 NUDT3 RCN3 RPL19 EXOSC4 GTF2A2 OXSR1 RPS5 HAPLN4 CTNND1 DIABLO DDX21 PPP1CC UBXN4 SNRPE APOE RPL9 GFPT1 ELAVL3 TPRKB EMD CPVL DSC2 ADO DLG3 YME1L1 LYPLA1 PPP1CB YLPM1 UBE2T CUL3 BSG SRSF7 TBCB SSU72 S100A11 OXCT1 MTAP PPP1R7 EXOSC9 PITPNA NDUFA11 SMARCA4 GSDMA COPS7B HDLBP MTR CCAR2 MFAP2 P3H1 PTPRD APRT ERP29 RP2 FKBP5 DCTN6 SMARCC2 FAM171A2 MPRIP ASPSCR1 IL6ST CAPZA1 RALY GLUL AMPD2 AARSD1 NTN3 BIRC6 ARID1A CPB2 SNX27 SELENOM CYRIB WRAP53 GPC1 RNMT LSM7 HSPB1 ZYX NUDCD1 RIDA MAPDA PCSK6 NCS1 PVR ATP5F1C PNMA2 PLEKHA7 PROM1 NRDC CEP85 RPS17 PRTG ELOB CPSF1 CPSF6 DSG1 LMNA USP11 CBX1 PGLS ELOA CLEC3B UBR7 SULF2

Column: mmc2.xlsx-Fig_1D_958-Gene
Caption: maximum intensities (blue-yellow scale) and annotated by log2 fold of change (rainbow scale, see **Table S1**)  Table S1. Proteome Datasets for LUHMEs Cells, related to Fig. 1
Genes (909): NRCAM SH3GL1 RPS15 CLIC1 VAT1 HNRNPAB RTN4R TMEFF1 TMPO RAD23B RPL31 ASF1A RPL32 FKBP4 CLSTN1 TSPAN9 CHMP1A TPM4 ETFA DYNLT1 PRDX3 NAGA BAG2 FASN RAB1A PSMA5 COTL1 AGFG1 EEF1G KPNA3 ATP6V1A CLIP2 PDHB MSI2 LFNG SNRPD3 EXOC8 SEC23A SSB NAP1L1 TPM3 HNRNPL SNX6 VCAN PFN1 THBS3 BABAM2 MAGI1 PSMB7 DPYSL3 DLAT MFAP4 EFNB2 PCMT1 TALDO1 HDGF SLC6A3 SERPING1 MAPK1 HMGB3 SNRPB2 PGK1 SYNCRIP UBE2I TWF1 ACTR2 RBP1 PUS7 HMOX2 CAB39 S100A4 RWDD1 EIF3A STIP1 NONO MCM2 ARID3A GPX3 PSAP PRDX1 SNRPF EFNB1 LRRC47 HEXIM1 CRKL ARPC1A DNAJA2 AIMP1 GLMN TTYH3 RPL7A VASP TCP1 ATXN10 RPL5 POLR2A SSRP1 LTA4H TUBB CUTA RPS11 RPL23 PSMD3 NUCLEOLIN VIM PRDX5 SERBP1 PSMD6 ARHGDIA ST6GAL1 SH3BGRL3 SLK DDI2 PAICS TXN PSME3IP1 KATNAL2 GSS WDR1 RPL21 PGM2L1 CPE EIF4A1 FKBP3 DDX46 PSMA1 YTHDF3 TUBA1B TMSB10 WDR77 FSTL1 YWHAB HSPE1 SOD2 SLC3A2 BAG3 PSAT1 AKR1A1 GRSF1 CLSTN3 ILKAP SPRING1 ARCN1 HSPA2 DIDO1 COX16 NDST4 FTH1 AAGAB DDB1 BAX IGFBP2 SRSF1 TPT1 BANF1 GOT1 SF3B1 HSPA4 COPS5 RARS1 CTNNB1 HDAC2 AKAP8L ZC3H15 TAFA5 LTBP4 GMFB YWHAG BASP1 DRAXIN TRAPPC2L SMARCA5 BLMH CRMP1 RPL23A DIP2B HNRNPC FLNB GAP43 NUDT21 CHGA RPL11 FSCN1 METAP2 ICOSLG IMPDH2 ACTG1 GPC2 INA ALDOA PLD3 HARS1 CRISPLD1 LASP1 PAPOLA RBM12 EXOSC2 PRMT1 RPL27 LSM5 TRIP10 CNPY2 LOXL1 RPS3 TIPRL EIF2A LMNB2 CETN2 PAFAH1B2 ISYNA1 PPP1R1B CASTOR2 RPS24 MGAT5 ACTR3 ADI1 CCT8 GTF3C3 PNP BPNT1 NPLOC4 DNM1L PABPN1 EEF2 HADHA COL2A1 IGFBPL1 CSE1L PLPBP DEK AP3M1 HNRNPK PHF5A EPB41L2 SRSF11 DCC UFC1 L1CAM XPO1 TSN HSPA6 DNAJC8 RPL13 NT5C2 HDGFL3 MYL6 CBX3 MRPL12 ENO1 DDAH1 LIMA1 EEF1D CD81 UPF1 PRKAR2A TAGLN2 MAP2K1 ACLY EXOSC1 PSMC4 PGF SRSF6 ERP44 NIPBL DUT SNRPD2 UBE2A TRIM28 FABP5 NUCB1 PCBP3 RPS4X DDX39B ZNF609 CAPRIN1 COPS4 PCNA UCHL1 HAGH TCEA1 PRDX6 PKM COL6A2 VEGFD SUMO2 SDHA RPL13A CTSL SF3A2 HS6ST1 PSMC6 VPS26A EIF4A3 NCAPH NME1 TXLNA RGS10 APEX1 CFL1 ILF2 IPO5 NUCKS1 RPSA HMGB2 PPM1G LZIC CTTN MSH2 SHH RPS8 PSMC1 XPO5 KPNA2 RPS19 SART3 NXF1 CUL1 APLP2 SEC24C DAZAP1 EXOSC7 MAP1B EIF4G3 ILF3 COPG1 NOP58 SNRPA FTO CAP1 CCER2 CERS2 RPL10A GALK1 UBQLN4 UBE2K MCM4 FH HSPA8 SYMPK BRF1 KNG1 RPL17 AIFM1 PPP4R2 NSUN2 CLTC XRCC5 TP53I3 SF3B2 MYG1 DNAJC2 YWHAZ INHBE STAM SPTAN1 PDCD5 GSTO1 ANXA5 DYNC1I2 ADH5 PGAM1 RPL34 NASP PWP1 RTN4RL2 ATRN H4C1 PTPRG GPI KIF5C S100A13 LDB1 GLRX3 ZEB1 PSMA7 TXNDC17 RPL26L1 CCDC124 HSPA5 LDHB VBP1 PTGES3 HSPD1 CPSF7 GPC6 SNRNP70 OLA1 MYDGF MVP TPD52L2 SMC4 MATR3 MTPN HNRNPA3 SPTBN1 RAE1 MDH2 ELAVL1 TAGLN3 SOD1 SNRNP200 PSME2 KIF5B PDIA3 PSMD7 MARCKSL1 SGTA NOLC1 CFL2 C1QBP MAPRE1 REXO2 CALU STRAP ASS1 MDH1 RPL8 QPRT BCAP31 UBAP2L MOB4 DUSP3 SUMO1 CCS PTGDS RCC2 PEBP1 VCP ESD TSNAX CPLX1 HLA-A FABP3 PYM1 MAT2A SFN PSMA3 GNB1 RNPEP BDH2 PDIA4 PPP5C EIF3I UBA1 HDHD2 MDK PKDCC ARPC3 LMNB1 WBP11 TFG TPI1 IGFBP4 EIF3J STMN2 B4GALT5 PEPD CMPK1 AIDA SNX12 PDIA6 PTER HOMER3 PFDN5 OTUB1 NEDD8 COPS2 SRSF9 YWHAH CBX5 UBE2V2 CACYBP RTF1 ZPR1 SF3A3 BIN1 HNRNPH3 HSPA9 BMP1 ATIC PRDX2 NUDCD2 AK1 GLRX KRR1 PPP2R2A GFUS MCM6 UCHL5 H1-0 JAM3 BTF3 IGFBP5 MMP2 RBM8A PSMB2 YBX3 DCTN2 TARS1 UHRF1 SCG3 DPYSL5 PDAP1 YWHAQ TMSB4X GRIPAP1 NAPA CDH2 SHMT2 ZC3HAV1 DYNC1LI1 GGA1 PSMD8 EIF3G FUS AP2S1 FN3KRP SST PTBP1 BZW1 EIF1 NELL2 HDAC1 TIMM13 AGL POLR2D CANT1 SCARF2 EIF3E ARPC4 RABEP2 PSMA4 BZW2 HSPA13 BUB3 EEF1E1 DSG2 PPL STMN1 CHMP4B YWHAE ATP6V1B2 RRP9 LRRC17 UROD OLFML2B TPD52 SEMA4C COX17 PDCD6IP GAPDH GRB2 HMGA2 HDGFL2 AIP NES RPS12 TP53BP1 PDS5A AMBP GSN NAP1L4 PA2G4 THSD7B RPL6 UBFD1 THOC2 MTA2 FGFRL1 NAA10 RPA2 IDH1 VPS26B ATP6V1G1 GUK1 ARGLU1 HNRNPD TKT PABPC4 MARCKS NXN HSP90AB1 CASP3 EWSR1 LRRC20 CNN3 RAN PSMA6 PGD PFDN2 SAFB HNRNPDL SEMA3A NLN LRRC40 KIF2A RPRD1B ADSL RPL12 LACTB2 UBE2O MANF XRCC6 FLNA RDX UBE2L3 PCDH18 APP VPS29 RPS25 RPS21 ACTRT1 BCLAF1 ACO2 CACNA2D1 CSTF3 SUB1 SAE1 CHMP3 FRMPD1 GNPDA1 PARK7 FSTL4 RPS16 EZR SPARC KHDRBS1 ACTN1 CCDC6 CCT5 POLR2G TUBB4B TXNDC12 ACVR1B UBA5 TOP2B CHORDC1 PPP6C G3BP2 ENO2 AHCTF1 TBCA SMNDC1 NOP2 ADRM1 MACROH2A1 PGM1 CCDC50 SRP9 MCM3 PCBP2 HINT1 SERPINF1 FUCA2 TWSG1 MSRA FZD1 THOC1 PSMD13 MRFAP1 FBLN1 TGFB2 CNDP2 GTF2F1 PPIA OLFM1 EIF5B CKMT1A GINS3 SSBP1 HIBCH ATP5F1D PAIP1 DLD PARP1 CORO1B PPAN HEBP2 HSP90AA1 PSMB6 ATP5F1A NUP62 G6PD COL6A1 PHAX TAX1BP3 CBLN1 GLO1 PSMC3 SRI FUBP1 SBDS ATP5PF CST6 U2AF2 AGT LARP7 RPS28 HSP90B1 STXBP1 ADGRG1 RRM1 PPP1CA NEO1 PPIB RHOA CFD SPON2 CST3 SDCBP PPIL1 PPA2 GOLM1 DENR ZNF326 GDI1 COPB1 TAF15 ADK HK1 CD248 CORO1C PTK7 POLR2H PHF6 ACTB ANP32A NUDT5 NCAN RPLP1 ASAH1 GPM6B RPS3A RACK1 LMAN2 KIAA1143 ERH TUBB3 H1-4 NAA15 EIF2B5 KCTD12 TXNL1 SNU13 SNW1 RCN2 S100A1 BCHE LDHA ZNF638 GSTP1 SAP18 PUDP MIF ANKRD11 VDAC1 TNC NT5DC1 HNRNPM SERPINI1 CCT6A CALR EIF4G1 SRP68 HMGA1 DPYSL2 SF1 DBN1 FNBP4 RPLP2 CCT4 PRKCSH CADM1 NXT1 PPIF YKT6 MACROH2A2 MTA1 BTD IGBP1 MPST ALYREF IQSEC1 SND1 ACTN4 RPS20 PGM3 RPL35 S100A6 PRPF4 TPPP3 ASH2L EDF1 H1-5 PYGM STX4 ACYP1 MYH9 PPID MMP11 CHCHD3 CHMP5 B4GAT1 PPP2CA SEMA7A PXDN SNCG GAMT ERC1 NAE1 AHCY JPT1 NPM1 HNRNPH1 PLTP UFM1 ANXA6 MAP7D1 GDI2 MSN TBL1XR1 CDV3 NUDC SARNP TNPO2 GPN1 LGMN PTPRF ARPC2 GFRA1 MIX23 SF3A1 MCTS1 RPL24 PFAS CDC37 NPEPPS ITGB1 FKBP10 KHSRP RCN1 CZIB RPAP3 PDLIM5 TPP2 MAD2L1 SRRT INPP1 CTSC HEPACAM2 NHERF1 SERF2 HPDL TACC1 RBM42 SUGT1 PIN4 FARSA CAST GART PCBP1 LBR EIF4EBP1 RBMX DLL3 PPP6R2 RUVBL1 CLU LGALS3BP CTH PFDN4 VAPA BACC1 ACY1 CKB CYCS EEF1B2 UBE2V1 PPP2R1A SNRPD1 PTMA GLOD4 UBE2R2 PSMB3 SFPQ RPS15A RAI14 AKR1B1 PNN PAFAH1B1 HADH FEN1 LYAR EXTL2 RNF2 SUPT16H CHAMP1 TIMP2 HNRNPA0 RPL14 CADM2 UBLCP1 ADISSP CCT3 PUF60 FTL RBBP4 PSIP1 HNRNPA2B1

Column: mmc2.xlsx-Fig_1E_63-Gene
Caption: maximum intensities (blue-yellow scale) and annotated by log2 fold of change (rainbow scale, see **Table S1**)  Table S1. Proteome Datasets for LUHMEs Cells, related to Fig. 1
Genes (60): DNAJC11 SELENBP1 DENR PTGR1 COCH ACTR1A EXOSC2 LYPLA1 LUC7L3 PRPF38B SULF2 TSPAN6 IGFBPL1 ACTBL2 TLN2 EPS15 DOCK6 GRIPAP1 RABEP1 KRT2 ARIH2 CNGB3 HEPACAM2 PGF MTHFD2 MKI67 CPA4 PPIB MTA2 PGM5 WTAP PRSS54 COPS8 NDUFV2 GATM PSPC1 EMD NOP58 ANAPC4 GSPT1 MAN1B1 THSD7B PCSK5 ACTRT1 OGT TSLIG3B NEGR1 SRRM1 NID2 HTRA2 HEATR1 RECQL OTUD6B THOC5 HAPLN4 NUP205 CPVL CRYZ PSMD7 SNX27

Column: mmc2.xlsx-Fig_1E_155-Gene
Caption: maximum intensities (blue-yellow scale) and annotated by log2 fold of change (rainbow scale, see **Table S1**)  Table S1. Proteome Datasets for LUHMEs Cells, related to Fig. 1
Genes (145): TRAPPC11 COL1A1 RGMB LGALS7 TACC1 MDC1 DHPS GSN VPS26B AGT TNC UCHL1 AGL RPS28 S100A8 S100A4 CPB2 BRF1 FSTL1 SAP18 KANK1 RB1 TIMP1 ZC3HAV1 CNTN2 SLC25A11 IGFBP4 H4C1 TUBB PHAX TIMP2 S100A6 PCBP1 SIL1 UBAP2L PTMA SEMA3A TAGLN3 PRDX2 RBMX MARCKSL1 PRPSAP2 PCDHGC3 SHH HADHA ZNRD2 COL6A1 RPL5 PSMC3 RAP1B PNMA2 GINS3 ING1 RPS23 SRSF11 OGFR DNM1L PDHB GALK1 HSD17B4 SST GRSF1 PTX3 SSRP1 DAZAP1 CASTOR2 PPP1R1B ASPSCR1 NAA10 HDAC1 MACROH2A1 COQ9 NUCKS1 PARL CDV3 OGDH APOC2 POLR3E XPNPEP1 YWHAE SDF2L1 MSH6 NDUFA9 AHCTF1 SNX3 VDAC1 YWHAQ PLCD1 ACTR1B FSCN1 TPI1 DCC SPON2 DDX6 GLYR1 PPP6R2 HECTD1 PDE12 EIF2B5 SRSF1 NRCAM S100A1 HMGA1 MED4 RPL21 RPS21 ADAMTS4 AP3B1 NUDT1 ADA PCNP WDR1 PSMA4 KIF5C PFKL RPL29 RCC1 DLAT ATP6AP2 DSTN CISD1 PLAA CPLX1 CERS2 ADNP RPL6 FN3KRP LOXL3 STT3A FKBP1A S100A13 GAMT NELL2 GNL3 EIF1 PTBP1 CLU FNBP4 MMP11 IGBP1 CTSA NUP98 BTF3 VCAN SUGT1

Column: mmc2.xlsx-Fig_1F-Gene
Caption: maximum intensities (blue-yellow scale) and annotated by log2 fold of change (rainbow scale, see **Table S1**)  Table S1. Proteome Datasets for LUHMEs Cells, related to Fig. 1
Genes (177): ANK2 CACNA1B LY6D LCP1 ABRACL CNOT7 ASS1 SOAT1 CHTF18 ABCA3 COL26A1 RAB22A KIAA0319L FUS ARPC1B SUMO3 TFCP2 RNF41 ZNF445 DECR1 TMA7 DMP1 PIMREG ATP2A3 HMGN5 LGALS3BP GNL1 PALM DHDDS POU3F1 INA SDHAF4 USE1 CNTFR ANK1 SNRPA MECP2 RAB31 TMOD2 STK25 MTERF1 STAM2 TMEM97 MFAP2 BCR GATD1 SRR CGN ACVR1 TUBA1C NIP7 MPC2 ITM2B FBXO5 CCDC25 ASXL2 ANKMY2 OCIAD2 CDCA2 DNAJC25 XRN2 NUDCD2 LZTS2 PPP4R1 CBLN1 HDGFL3 VPS13A EDF1 EPPK1 DPYSL5 EXOC2 ARG2 PMEL MT-ND5 ERCC3 CBX5 PRC1 APEX1 PRR3 MAFK IFI16 ZNF483 CBFB SAR1B NEFL CBFA2T3 SNRPC RPIA TRAPPC8 MAP2K7 WNT9A PDE2A MCM4 ZNF112 SRSF6 CBX1 CNTN2 FTL ZNF594 LEPROTL1 LRRC8D ZFTA HAL SEC61G TMEM50A COMMD10 ZNF845 NDUFB1 VARS2 MSRB2 DAPK1 ABCB10 EXD2 NKAPD1 NFASC CCDC112 HNRNPR CLN6 SLC2A6 GNG8 RNF138 FADS1 MCFD2 SLC35A3 ARHGEF12 DOHH HOMER1 STIM1 MT-ND3 CASP3 TUSC2 CDCA8 FGFRL1 CEP290 HDHD3 PTBP2 HNRNPA0 GPRC5C SLC38A12 JTB TMEM179B TOMM7 CENPQ SDK1 INHBE IGFBPL1 SST NEFM POLD2 DES CNNM4 SRSF2 C5orf15 DCK ZNF496 GAR1 TAPBPL SHC1 MGMT RNF168 DCC CELF3 BMF GPM6A TNPO2 SALL4 RAD23A NHERF2 RIPOR1 ISL2 DIRAS2 MYT1 DTYMK RBM3 RTN4RL1 CYP20A1 RSPRY1

Column: mmc3.xlsx-Fig_2J-Gene
Caption: See **Tables S2**  Table S2. Proteome Datasets Across Three Model Species of Rett Syndrome CSF, related to Fig. 2
Genes (23): TGM5 C16orf46 APOC1 RPL11 APOM C8B PGLYRP2 IGFBP2 SHBG KNG1 CKMT1A CFB MDH2 CLEC11A C5 RARRES2 APOA1 DLD MAN1B1 SOD2 SERPINF2 SMPDL3B APOC2
